Paper: PMC3832364
Gene lists read by software from the paper's tables and supplementary files (Rummagene). Names were converted to human gene symbols, whatever the organism studied; row order is not kept.

Column: pone.0080397.s008.docx-0-Gene_Symbol
Caption: were mostly associated with tumor suppressor, anti-growth, anti-inflammation, anti-apoptosis, and cellular maintenance (Figure 8, **Table S4**)  Distinct gene expressions in treatment-resistant GSC clones compared to treatment-sensitive GSC clones identified from predictive 595 genes.(DOCX)  Click here for additional data file
Genes (28): AMER2, BCAN, BCL11A, CKS2, CRTAC1, EDNRB, F13A1, FCGR3A, FXYD1, IGF2, IL1R1, MMP9, MS4A6A, PDE8B, RASGRF2, RASL10A, RBFOX3, RCAN2, S100A4, SCN2B, SERPING1, SPON1, STAB1, STX1B, SVOP, SYT13, SYT4, ZNF367
